Paper: PMC10582052
Source: Rummagene, which extracts columns of genes from supplementary tables. Genes are given as human symbols even where the study used another organism, and not in the table's order.

Column: 41525_2023_378_MOESM3_ESM.xlsx-Carrier_of_ENG_c_-79CT-Gene_name
Caption: Supplementary Data
Genes (21): EPHB4, CBLN2, EIF2AK4, ACVRL1, EDN1, KDR, BMPR2, KLF2, GLMN, FGFR1, TBX4, CCM2, ABCC8, RASA1, PIK3CA, PTEN, MAP2K1, SMAD5, ENG, KCNA5, TEK

Column: 41525_2023_378_MOESM3_ESM.xlsx-Carrier_of_ENG_c_-68GA-Gene_name
Caption: Supplementary Data
Genes (27): GGCX, GDF2, KCNA5, KDR, HLA-DPB1, MAP2K1, BMPR2, SOX17, TBX4, KRIT1, SMAD5, EPHB4, ACVRL1, AQP1, ENG, EDN1, KLK1, TEK, EIF2AK4, PTEN, RASA1, HLA-DPA1, GLMN, CBLN2, CCM2, KLF2, ABCC8
